Paper: PMC8984942
Source: Rummagene, which extracts columns of genes from supplementary tables. Genes are given as human symbols even where the study used another organism, and not in the table's order.

Column: Table2.DOCX-0-Genes
Caption: Click here for additional data file
Genes (9): AIM2, BAK1, BAX, CASP1, CASP3, CASP4, CASP5, CASP6, TIRAP

Column: Table2.DOCX-0-Genes_1
Caption: Click here for additional data file
Genes (9): CASP8, CASP9, CHMP2A, CHMP2B, CHMP3, CHMP4A, CHMP4B, CHMP4C, TNF

Column: Table2.DOCX-0-Genes_2
Caption: Click here for additional data file
Genes (9): CHMP6, CHMP7, CYCS, ELANE, GPX4, GSDMA, GSDMB, GSDMC, TP53

Column: Table2.DOCX-0-Genes_3
Caption: Click here for additional data file
Genes (9): GSDMD, GSDME, GZMA, GZMB, HMGB1, IL18, IL1A, IL1B, TP63

Column: Table2.DOCX-0-Genes_4
Caption: Click here for additional data file
Genes (8): IL6, IRF1, IRF2, NLRC4, NLRP1, NLRP2, NLRP3, NLRP6

Column: Table2.DOCX-0-Genes_5
Caption: Click here for additional data file
Genes (8): NLRP7, NOD1, NOD2, PJVK, PLCG1, PRKACA, PYCARD, SCAF11
